Paper: PMC5339924
Gene lists read by software from the paper's tables and supplementary files (Rummagene). Names were converted to human gene symbols, whatever the organism studied; row order is not kept.

Column: CMJ-130-522.nxml--Gene
Caption: function and the potential therapeutic strategies while harboring those genetic mutations are shown in **Table 2**  Seven anti-HER2 therapy resistance-associated genes and its potential functionCDH1EGFRGNASHRASMLH1NOTCH1NRAS
Genes (7): CDH1, EGFR, GNAS, HRAS, MLH1, NOTCH1, NRAS
